Source: Rummagene, which extracts columns of genes from supplementary tables. Genes are given as human symbols even where the study used another organism, and not in the table's order.

Genes (6): TLR10, TLR3, TLR4, TLR7, TLR8, TLR9
Column: ijms-25-05037.nxml-Table_2-TLR

Paper: PMC11084218
